Paper: PMC2821734
Gene lists read by software from the paper's tables and supplementary files (Rummagene). Names were converted to human gene symbols, whatever the organism studied; row order is not kept.

Column: v1.xml-Table_3-Gene_Symbol
Genes (10): A2M ACE AGT APOE COG2 CTNNA3 LRP1 LRRTM3 NCSTN PZP

Column: v1.xml-Table_4-Gene
Genes (7): A2M ACE APOE CTNNA3 LRP1 LRRTM3 NCSTN
